Paper: PMC8437838
Gene lists read by software from the paper's tables and supplementary files (Rummagene). Names were converted to human gene symbols, whatever the organism studied; row order is not kept.

Column: 11033_2021_6634_MOESM4_ESM.xlsx-ASD_targets_in_hESC-Gene
Caption: Supplementary file4 (XLSX 14 kb)
Genes (88): ADNP, AFF2, AGAP1, ARHGAP32, ARID2, ATP6V0A2, BCL11A, CASK, CHD8, CLASP1, CMIP, CNKSR2, CNTNAP2, CPEB4, CUX1, DDX3X, DIPK2A, DLG1, DOCK4, DYNC1H1, DYRK1A, EFR3A, ELAVL2, EMSY, EP400, EXOC5, EXOC6B, FAT1, FBXO33, GPC4, GPD2, HDAC4, HECTD4, HOMER1, INTS6, KCND2, KDM5B, KDM6A, KMT2A, KMT2E, KRR1, LRBA, MARK1, MBD5, MCM4, MECP2, MED12L, MED13, MED13L, MIB1, MYO5A, NACC1, NAV2, NBEA, NEO1, NLGN4X, NRP2, NSMCE3, NUP133, PBX1, POGZ, PPFIA1, PPP2R1B, PRKDC, PTBP2, QRICH1, RAB2A, RALGAPB, RANBP17, RFX3, SDC2, SETD5, SLC9A6, SMAD4, SPAST, SRSF11, TBC1D31, TBL1XR1, TRIM33, TRIP12, TRRAP, UBE3C, WAC, WDFY3, XPO1, ZC3H4, ZMYND11, ZNF462

Column: 11033_2021_6634_MOESM4_ESM.xlsx-ASD_targets_in_hESC_and_NPCs-Gene
Caption: Supplementary file4 (XLSX 14 kb)
Genes (27): AGO1, ARHGAP5, ARHGEF10, ARNT2, ASAP2, BRAF, CAMK4, CAPRIN1, CLN8, CREBBP, DMXL2, EIF4E, EP300, JARID2, KATNAL1, MNT, PCDHAC2, PHIP, PREX1, PXDN, SASH1, SMURF1, TBC1D5, TNRC6B, UBE3A, WNK3, ZNF292

Column: 11033_2021_6634_MOESM2_ESM.xlsx-hESC_targets-Gene
Caption: Supplementary file2 (XLSX 177 kb)
Genes (2339): AAAS, AASDHPPT, ABCA1, ABCC4, ABCD3, ABHD10, ABHD13, ABHD17B, ABHD17C, ABHD18, ABHD2, ABI2, ABL2, ABLIM1, ACAD8, ACAP2, ACBD5, ACBD7, ACER3, ACO1, ACOX1, ACSL3, ACSL4, ACTN1, ACTN4, ACTR2, ACTR3B, ACVR1B, ACVR2A, ACVR2B, ADAM10, ADAM17, ADAM22, ADAMTS12, ADCYAP1R1, ADGRL2, ADGRL3, ADH5, ADIPOR2, ADM, ADNP, ADO, AEBP2, AFDN, AFF1, AFF2, AFF4, AGAP1, AGFG1, AGL, AGO1, AGO2, AGPAT5, AGPS, AHCYL1, AK3, AK4, AKAP10, AKAP11, AKIRIN1, AKIRIN2, AKT3, ALCAM, ALDH18A1, ALDH1A3, ALDH5A1, ALDH6A1, ALG10, ALG6, ALMS1, AMD1, AMER1, AMMECR1, AMMECR1L, AMN1, AMOT, AMOTL1, ANAPC1, ANAPC4, ANGEL2, ANKEF1, ANKFY1, ANKIB1, ANKLE1, ANKRD10, ANKRD13A, ANKRD17, ANKRD27, ANKRD40, ANKRD50, ANKS1A, ANO6, ANOS1, ANP32E, AP1G1, AP1M1, AP1S2, AP1S3, AP2B1, AP3S1, AP4E1, AP5M1, APBB2, APH1B, API5, APPBP2, APPL1, AQR, ARCN1, AREL1, ARF3, ARF4, ARFGEF1, ARFGEF2, ARFGEF3, ARHGAP19, ARHGAP21, ARHGAP32, ARHGAP5, ARHGEF1, ARHGEF10, ARHGEF11, ARHGEF12, ARHGEF18, ARHGEF7, ARID1A, ARID2, ARID3A, ARID3B, ARIH2, ARK2N, ARL10, ARL5A, ARL5B, ARL6IP1, ARL6IP6, ARL8B, ARMC1, ARMC8, ARNT2, ARPC2, ARRDC3, ARSJ, ASAH2B, ASAP1, ASAP2, ASB1, ASB3, ASCC1, ASCC3, ASXL1, ASXL2, ATAD1, ATE1, ATF2, ATF6, ATF7IP, ATG10, ATL3, ATP11A, ATP13A3, ATP1B1, ATP2B1, ATP2C1, ATP6AP2, ATP6V0A2, ATP6V0E1, ATP6V1A, ATP6V1C1, ATP6V1D, ATP8A2, ATP8B2, ATP9A, ATRN, ATXN2L, ATXN7L3B, AUTS2, AVL9, AZIN1, B3GALT1, B3GNT2, B4GALT1, B4GALT5, B4GALT6, BAG4, BARD1, BAZ2A, BBS10, BBX, BCAT1, BCKDHB, BCL11A, BCL2L11, BCL2L12, BCL7A, BCL9L, BCORL1, BEND4, BET1, BICD1, BICD2, BID, BIRC5, BLM, BLMH, BLOC1S6, BLTP2, BLTP3A, BMERB1, BMF, BMP2K, BMPR1A, BMPR2, BNC2, BNIP2, BNIP3L, BPNT2, BRAF, BRD2, BRD3, BRI3, BROX, BRPF3, BRWD1, BRWD3, BSDC1, BTBD7, BTF3L4, BTG1, BUB1, C11orf58, C12orf75, C14orf132, C18orf54, C1GALT1, C1orf198, C2CD2, C2CD2L, C3orf38, C4orf46, C5orf22, C5orf24, C6orf120, C6orf62, C8orf88, C9orf72, CACHD1, CACNA2D1, CACUL1, CADM1, CALM1, CALN1, CALU, CAMK2D, CAMK2N1, CAMK4, CAMKMT, CAMSAP2, CAND1, CAPRIN1, CAPRIN2, CAPZA1, CARD19, CARNMT1, CASD1, CASK, CASP3, CATSPER3, CAV1, CAVIN1, CBFB, CBX4, CBX5, CBX6, CCDC186, CCDC50, CCDC6, CCN2, CCND1, CCND2, CCNI, CCNT1, CCNY, CCNYL1, CD164, CD200, CD2AP, CD44, CD70, CD81, CD9, CDC14B, CDC27, CDC42EP3, CDC42SE2, CDC50A, CDC50B, CDC73, CDCA2, CDCA4, CDCA8, CDCP1, CDH2, CDH4, CDK1, CDK13, CDK14, CDK17, CDK19, CDK2, CDK5R1, CDK6, CDK9, CDKN1B, CDS1, CDS2, CDYL, CDYL2, CELF1, CELF2, CELSR3, CEMIP2, CENPI, CEP170, CEP76, CEP97, CERK, CERT1, CETN2, CFLAR, CGGBP1, CHAC1, CHD6, CHD8, CHD9, CHEK1, CHFR, CHIC1, CHM, CHMP2B, CHPT1, CHRAC1, CHST15, CHST3, CHSY1, CHTF8, CHTOP, CILK1, CIP2A, CISD2, CKAP4, CLASP1, CLASP2, CLCN3, CLCN5, CLDN1, CLDN6, CLDND1, CLIC4, CLN8, CLPB, CLTC, CMIP, CMTM6, CMTM8, CNIH1, CNIH4, CNKSR2, CNNM3, CNOT1, CNOT6, CNOT6L, CNOT7, CNOT8, CNOT9, CNST, CNTNAP2, COG5, COMMD2, COPA, COPB1, COPG2, COQ10A, COQ6, COQ7, CORO1B, CORO1C, CORO2A, COX18, CPD, CPEB3, CPEB4, CPNE3, CPOX, CPSF2, CRABP2, CREB1, CREB3L2, CREBBP, CREBL2, CRK, CRKL, CRY1, CRY2, CRYBG1, CSDE1, CSE1L, CSNK1G1, CSNK2A2, CSRNP3, CSTB, CTDSPL, CTDSPL2, CTH, CTNNB1, CTSL, CTTNBP2NL, CUL2, CUL4B, CUX1, CXADR, CXCL12, CXCL5, CYB5A, CYP2U1, CYRIB, CYTH3, DAB2IP, DACT2, DAG1, DBT, DCAF12, DCAF15, DCAF16, DCAF17, DCAF6, DCAF7, DCAF8, DCAKD, DCBLD1, DCBLD2, DCLK1, DCLRE1B, DCP2, DCTD, DCUN1D1, DCUN1D3, DCUN1D4, DDAH1, DDHD1, DDHD2, DDI2, DDIT4, DDX18, DDX21, DDX3X, DDX52, DDX6, DEGS1, DENND4B, DENND4C, DENND5A, DENND5B, DENND6A, DEPDC1, DEPDC1B, DESI2, DGCR2, DGKE, DGKH, DHX33, DICER1, DIMT1, DIP2B, DIPK2A, DLAT, DLD, DLG1, DLX6, DMD, DMXL2, DNAJB4, DNAJB9, DNAJC5, DNAL1, DNMT1, DNMT3B, DOCK4, DONSON, DOP1A, DPM1, DPPA4, DPY19L1, DPY19L3, DPY19L4, DPYSL2, DPYSL5, DR1, DRAM2, DRAXIN, DSC2, DSG2, DSTYK, DTD2, DTL, DTWD2, DTX3L, DUSP11, DUSP12, DYM, DYNC1H1, DYNLL2, DYNLT1, DYRK1A, DYRK2, E2F3, E2F5, EAF1, ECD, EDA2R, EDC3, EDEM3, EDIL3, EEF2K, EFCAB14, EFHC1, EFR3A, EFR3B, EGFR, EGR1, EHD3, EIF1B, EIF2A, EIF2AK1, EIF2AK2, EIF2AK3, EIF4E, EIF4E3, ELAVL1, ELAVL2, ELK1, ELK4, ELP1, EMC1, EML1, EMP2, EMSY, ENAH, ENC1, ENO2, ENPP1, ENTPD4, ENTPD7, ENTREP3, EOGT, EP300, EP400, EPB41, EPB41L4B, EPB41L5, EPDR1, EPG5, EPHA2, EPHA4, EPM2AIP1, EPOR, EPS15, ERBB3, ERF, ERG28, ERH, ERI2, ERLIN1, ERLIN2, ERMP1, ERO1A, ERRFI1, ERVMER34-1, ESCO2, ESYT2, ETNK1, ETS2, ETV1, ETV5, EXOC5, EXOC6B, EXOC8, EXOSC6, EXOSC7, EXT2, EXTL2, F11R, FADS1, FAM107B, FAM117B, FAM120A, FAM131A, FAM131B, FAM135A, FAM13B, FAM168B, FAM169A, FAM199X, FAM217B, FAM220A, FAM227B, FAM76B, FAM89A, FAM8A1, FAM91A1, FANCB, FAR1, FARP1, FASTKD1, FASTKD2, FAT1, FBLIM1, FBN2, FBXL4, FBXO21, FBXO28, FBXO3, FBXO30, FBXO33, FBXW11, FBXW2, FBXW8, FCF1, FDFT1, FDX1, FECH, FEM1B, FEM1C, FERMT2, FEZF1, FGD4, FGF13, FGF2, FGFR1, FHIP2A, FJX1, FKBP1A, FKTN, FLRT2, FLT1, FLVCR1, FNBP1, FNDC3A, FNDC3B, FNIP1, FNIP2, FOCAD, FOXJ2, FOXK1, FOXK2, FOXN2, FOXN3, FOXO1, FPGT-TNNI3K, FREM2, FRMD6, FRS2, FRYL, FST, FSTL1, FUT9, FZD3, FZD5, FZD6, FZD7, G2E3, G3BP1, G3BP2, GAB1, GABRB3, GALNT7, GAPVD1, GASK1A, GATAD2B, GATM, GBE1, GCA, GCH1, GCLC, GCLM, GCNT2, GDAP2, GDI2, GEMIN2, GEMIN5, GFPT1, GFRA1, GID4, GINS1, GIT2, GJA1, GJC1, GK, GK5, GLB1, GLCCI1, GLI2, GLI3, GLS, GMCL1, GMFB, GMPS, GNA12, GNA13, GNAL, GNAQ, GNB1, GNB5, GNG12, GNG2, GNL3L, GNPNAT1, GOLGA7, GOLPH3, GOLPH3L, GOLT1B, GOPC, GPATCH2L, GPC4, GPCPD1, GPD1L, GPD2, GPM6B, GPR107, GPR160, GPR180, GPR27, GPR63, GPR87, GPRC5B, GREB1L, GRIA4, GRID2, GRIK2, GRK3, GRPEL2, GRPR, GSE1, GSK3B, GSKIP, GSTCD, GTF2A1, GTF2E1, GTF2H1, GTF3C1, GTF3C3, GTF3C4, GTPBP1, GTPBP10, GTSE1, GULP1, GXYLT1, HACD2, HACD3, HACE1, HADHB, HAGH, HAPLN3, HAPSTR1, HAS2, HAS3, HAUS2, HBP1, HDAC4, HDAC7, HDAC9, HDHD5, HEATR5B, HEATR6, HECTD4, HEG1, HELB, HELLS, HELZ, HERPUD2, HIC2, HIF1AN, HINT3, HIP1, HIPK1, HIPK2, HIPK3, HMG20A, HMGA2, HMGCR, HMGCS1, HMGN4, HNRNPA3, HNRNPL, HNRNPLL, HOMER1, HOOK1, HOOK3, HPS3, HPS4, HPS5, HRK, HS2ST1, HS3ST3B1, HS6ST2, HSD17B11, HSD17B12, HSD17B6, HSDL1, HSP90AA1, HSPA13, HTT, HUNK, HUWE1, HYAL2, ICMT, IDE, IDH1, IDS, IFFO2, IFIT5, IGF1R, IGF2BP1, IGF2R, IGSF3, IKZF5, IL13RA1, IL17RD, IL4I1, IL6ST, IMMP1L, INCENP, INIP, INO80, INPP4A, INPP5B, INPP5F, INSR, INTS6, INTS7, IPMK, IPO11, IPO7, IPO8, IREB2, IRF2, IRF2BP2, IRS1, IRS2, ISCA1, ISOC1, ITCH, ITFG1, ITGA1, ITGA4, ITGAV, ITGB1, ITM2A, ITM2B, ITPKB, IVNS1ABP, JAG1, JAM3, JARID2, JKAMP, JPH1, JPT2, JUND, KANK2, KANSL2, KATNAL1, KBTBD11, KBTBD6, KCMF1, KCND2, KCNG3, KCNMB4, KCTD2, KDM3B, KDM4A, KDM5A, KDM5B, KDM6A, KDM7A, KDSR, KIAA0040, KIAA0930, KIAA1143, KIAA1549, KIAA1958, KIAA2013, KIF11, KIF13A, KIF1A, KIF1B, KIF20A, KIF24, KIF26A, KIF3A, KIF5B, KIF5C, KIT, KLF10, KLF11, KLF12, KLF13, KLF6, KLF7, KLHDC10, KLHL24, KLHL36, KLHL42, KLHL8, KMT2A, KMT2E, KMT5C, KPNA1, KPNA4, KPNA5, KRAS, KRR1, KSR1, L2HGDH, LAMC1, LAMP2, LANCL1, LAPTM4A, LAPTM4B, LARGE1, LARGE2, LARP1, LARP4B, LATS1, LATS2, LBR, LCLAT1, LDB2, LDLR, LDLRAD3, LEFTY1, LEMD3, LEPR, LEPROT, LEPROTL1, LGR4, LHFPL2, LIN28A, LIN28B, LIN52, LIN7A, LIN7C, LIPA, LMAN1, LMBR1, LMBRD1, LMBRD2, LMNB2, LMO3, LMO4, LNPK, LNX2, LONRF1, LOXL3, LPAR1, LPIN2, LRAT, LRBA, LRCH2, LRIG2, LRP12, LRP6, LRRC3, LRRC39, LRRC41, LRRC57, LRRC58, LRRC8B, LRRC8D, LRRN1, LSM11, LSM14A, LSR, LTBP1, LTBP4, LTN1, LUC7L2, LYPLA1, MACIR, MAD2L1, MAGI1, MAGT1, MAL2, MAN1A2, MAN2A1, MANEA, MAP1B, MAP2, MAP2K1, MAP2K4, MAP3K1, MAP3K2, MAP3K21, MAP3K3, MAP4K3, MAP4K4, MAPK1, MAPK10, MAPK14, MAPK1IP1L, MAPK6, MAPK7, MAPK8, MAPK9, MAPRE2, MARCHF6, MARCHF8, MARCKS, MARK1, MARS2, MARVELD2, MASTL, MAT2A, MAU2, MB21D2, MBD2, MBD5, MBLAC2, MBNL1, MBP, MBTD1, MBTPS2, MCFD2, MCL1, MCM10, MCM4, MCMBP, MCOLN3, MCU, MCUB, MDM2, MDM4, MDN1, MEAF6, MECP2, MED12L, MED13, MED13L, MED14, MED23, MED28, MED31, MED4, MEF2A, MEF2D, MEST, MET, METAP1, METTL4, METTL9, MEX3C, MEX3D, MFAP3, MFAP3L, MFHAS1, MGAT5, MGST2, MGST3, MIB1, MICU3, MID1, MID1IP1, MIDN, MIER1, MIER2, MIGA1, MINPP1, MIS18A, MIXL1, MKLN1, MKNK2, MLLT10, MLLT11, MLXIP, MMD, MMGT1, MMP14, MMP16, MMS22L, MN1, MNT, MOB1A, MOB1B, MOB3B, MOB4, MOCOS, MOCS3, MON2, MORF4L1, MORN4, MOSMO, MPHOSPH9, MPLKIP, MPPED2, MPRIP, MREG, MRPL42, MRPS10, MRPS28, MRTFB, MSANTD4, MSL2, MSMO1, MSN, MTA1, MTCH2, MTCL2, MTDH, MTMR1, MTMR12, MTMR2, MTMR3, MTMR6, MTMR9, MTPAP, MTPN, MTRR, MTURN, MTX3, MVB12B, MYBL1, MYC, MYCBP, MYCN, MYD88, MYEF2, MYLIP, MYO10, MYO5A, MYO9A, MYSM1, N4BP2, NAA16, NAA25, NAA30, NAA50, NAB1, NACC1, NACC2, NAF1, NAMPT, NAV1, NAV2, NBEA, NCAPD2, NCBP1, NCK2, NCKAP1, NCOA1, NCOA2, NCOA3, NCOA5, NCOA7, NCSTN, NDC1, NDEL1, NDFIP1, NDFIP2, NDN, NDRG4, NDUFAF3, NEBL, NECAP1, NECTIN3, NEDD4L, NEK4, NEK7, NEK9, NELL2, NEO1, NET1, NETO1, NETO2, NEU3, NEURL1B, NFAT5, NFATC2, NFATC3, NFIB, NFKBIA, NFXL1, NHLRC2, NHLRC3, NIBAN1, NIP7, NIPAL1, NIPSNAP2, NKAIN1, NKIRAS2, NKX1-2, NLGN4X, NLN, NMD3, NNT, NOCT, NOL11, NOL4L, NOP10, NOP9, NOS1AP, NOVA1, NPAT, NPC1, NPEPPS, NPTN, NR1D2, NR2C1, NR2C2, NR3C1, NR6A1, NRAS, NRIP1, NRIP3, NRP2, NSD2, NSMAF, NSMCE3, NSUN3, NT5C2, NT5DC1, NUBPL, NUCKS1, NUDT11, NUDT12, NUDT15, NUDT21, NUDT4, NUFIP2, NUP133, NUP153, NUP155, NUP160, NUP205, NUP58, NUP98, NXPE3, NXT2, OCRL, OGT, OIP5, OPA1, OPN3, ORC2, ORC6, ORMDL1, OSBPL10, OSBPL11, OSBPL8, OSTC, OSTM1, OTUD4, OTUD5, OTUD6B, OTULIN, OXA1L, OXSR1, P2RY1, P3H2, PABIR2, PABPC1, PACRGL, PADI2, PAFAH1B2, PAFAH2, PAK2, PAK3, PALLD, PALM2AKAP2, PAN3, PANK3, PANX1, PAPSS1, PAPSS2, PAQR3, PARD6B, PARG, PATZ1, PAWR, PAXIP1, PBRM1, PBX1, PBX3, PCCB, PCDH11X, PCDHAC2, PCDHB14, PCDHB2, PCDHGC5, PCID2, PCMTD1, PCNX1, PCNX4, PDCD6IP, PDE3B, PDE4B, PDE7A, PDIA4, PDK1, PDK3, PDLIM5, PDP1, PDPK1, PDS5A, PDXDC1, PEAK1, PEG10, PELI1, PELI2, PERP, PFKFB2, PFKM, PGAP1, PGAP4, PGGT1B, PGM2, PGM2L1, PGPEP1, PGRMC2, PHACTR4, PHB2, PHC1, PHC3, PHF5A, PHF6, PHF7, PHIP, PHKA1, PHLDA1, PHOSPHO2-KLHL23, PHTF2, PIAS1, PIAS2, PIAS4, PICALM, PIGA, PIGK, PIGM, PIGW, PIK3C2A, PIK3C2B, PIK3CB, PIK3R1, PIK3R4, PIKFYVE, PIP4K2A, PIP4K2C, PIP4P2, PJA2, PKD1, PKD2, PKP4, PLAG1, PLBD2, PLCH1, PLEKHA1, PLEKHA2, PLEKHA3, PLEKHA8, PLEKHB2, PLEKHM3, PLS3, PLXDC2, PM20D2, PMAIP1, PNPLA3, POFUT3, POFUT4, POGK, POGLUT2, POGLUT3, POGZ, POLDIP3, POLH, POLR1B, POLR1G, POLR2A, POLR2B, POLR2M, POLR3A, POLR3G, POMK, PON2, POPDC1, POU2F1, POU3F1, PPAT, PPFIA1, PPIC, PPIP5K2, PPM1B, PPM1L, PPP1CB, PPP1R12A, PPP1R15B, PPP1R3B, PPP1R8, PPP2CB, PPP2R1B, PPP2R2C, PPP2R3A, PPP2R5E, PPP3CA, PPP3CB, PPP3R1, PPP4R2, PPP6C, PPP6R3, PPTC7, PRDM4, PRDX3, PRELID2, PREP, PREPL, PREX1, PREX2, PRICKLE1, PRKAA1, PRKAA2, PRKAB2, PRKACA, PRKACB, PRKAR1A, PRKAR2A, PRKAR2B, PRKD3, PRKDC, PRKX, PRMT6, PRMT9, PROM1, PRP4K, PRR12, PRRC1, PRRG1, PRTG, PRUNE1, PRUNE2, PSAT1, PSEN1, PSMD11, PSME4, PTAR1, PTBP1, PTBP2, PTBP3, PTDSS1, PTGIS, PTGR1, PTK2, PTMA, PTP4A1, PTP4A2, PTPN13, PTPN14, PTPN4, PTPRA, PTPRD, PTPRG, PTPRZ1, PUDP, PUM1, PUM2, PURB, PVR, PXDN, PYGO1, PYGO2, QKI, QRICH1, QSER1, RAB10, RAB11A, RAB11FIP1, RAB12, RAB14, RAB18, RAB21, RAB28, RAB2A, RAB2B, RAB31, RAB33B, RAB3B, RAB3GAP1, RAB3GAP2, RAB3IP, RAB5C, RAB6A, RAB7A, RAB8B, RABGAP1, RABGAP1L, RABGEF1, RAC1, RAD1, RAD54B, RAD54L2, RAF1, RALGAPA1, RALGAPA2, RALGAPB, RALGPS2, RANBP17, RAP2A, RAP2B, RAP2C, RAPH1, RASA1, RASA2, RASAL2, RASGEF1A, RASGRF2, RASSF8, RB1, RBBP9, RBFOX3, RBL1, RBM15, RBM18, RBM47, RBM7, RBMS1, RBPJ, RBSN, RC3H1, RC3H2, RCAN1, RCBTB1, RCC2, RCHY1, RCL1, RCOR3, RDH11, RDX, REEP3, REPIN1, REPS2, RFC3, RFC5, RFT1, RFWD3, RFX3, RFX7, RGL1, RGMA, RGMB, RHBDD1, RHOBTB3, RHOT1, RIC1, RIF1, RIMKLA, RIMS4, RIOX1, RIPOR2, RIPPLY3, RLIM, RMND5A, RNF11, RNF111, RNF125, RNF139, RNF141, RNF144B, RNF152, RNF19B, RNF2, RNF217, RNF38, RNF41, RNGTT, RNLS, RO60, ROBO1, ROR1, RP2, RPA1, RPE, RPF2, RPIA, RPN1, RPRD1A, RPRD1B, RPRD2, RPRM, RPS6KB1, RPTOR, RRAGA, RRAGD, RRAS2, RRM2B, RRP1B, RSBN1L, RSU1, RTKN2, RTL6, RUFY2, RUNDC1, RUNX1T1, RWDD4, RXRA, RYBP, S100PBP, SACK1D, SACS, SALL1, SALL4, SAMD12, SAMHD1, SAMTOR, SAP130, SAP30L, SAR1B, SASH1, SBF2, SBNO1, SC5D, SCAF11, SCAI, SCAMP1, SCD, SCLT1, SCML2, SCPEP1, SCYL2, SDC2, SDC4, SDCBP, SDHC, SEC16A, SEC23A, SEC23IP, SEC24A, SEC24B, SEC24D, SEC31A, SECISBP2L, SEH1L, SEL1L, SEL1L3, SELENOI, SEMA3A, SEMA6A, SEPHS1, SEPTIN11, SEPTIN8, SERAC1, SERINC3, SERINC5, SERPINB9, SERPINE2, SERPINH1, SERTAD4, SESN3, SETD1A, SETD5, SETX, SF1, SF3B3, SFRP1, SFRP2, SFXN1, SGCB, SGPL1, SGTB, SH3BP5L, SH3PXD2A, SHC1, SHC3, SHISA2, SHISA6, SHISA9, SHOC2, SHPRH, SHROOM2, SHROOM3, SIAH1, SIAH2, SIKE1, SIN3B, SINHCAF, SIRT1, SIX4, SKA1, SKI, SKIL, SLAIN2, SLC12A2, SLC16A1, SLC16A14, SLC16A7, SLC16A9, SLC17A5, SLC18B1, SLC1A6, SLC23A2, SLC24A3, SLC25A24, SLC25A32, SLC25A36, SLC25A37, SLC25A40, SLC25A46, SLC29A1, SLC2A1, SLC2A3, SLC30A1, SLC30A6, SLC30A7, SLC30A9, SLC31A1, SLC35A3, SLC35A5, SLC35B4, SLC35D1, SLC35D4, SLC35E1, SLC35E2B, SLC35F5, SLC36A4, SLC37A4, SLC38A1, SLC38A2, SLC38A4, SLC38A6, SLC38A9, SLC39A10, SLC39A11, SLC39A14, SLC39A3, SLC39A6, SLC39A8, SLC39A9, SLC44A1, SLC44A2, SLC4A7, SLC5A3, SLC66A3, SLC6A15, SLC6A6, SLC71A1, SLC71A2, SLC7A1, SLC7A11, SLC9A6, SLC9A7, SLC9B2, SLC9D1, SLF2, SMAD1, SMAD2, SMAD3, SMAD4, SMAD5, SMAD6, SMARCAD1, SMARCC1, SMC5, SMCR8, SMG1, SMG8, SMIM10L2A, SMIM13, SMIM14, SMNDC1, SMU1, SMURF1, SMURF2, SNAP23, SNAPC3, SNRK, SNRNP27, SNRNP40, SNRNP48, SNTB2, SNX18, SNX19, SNX4, SOAT1, SOBP, SOCS2, SOCS4, SOCS5, SOCS6, SORBS1, SORL1, SORT1, SOWAHC, SOX2, SOX21, SOX4, SOX8, SP1, SP3, SP4, SPAST, SPATA13, SPATA6, SPCS1, SPCS2, SPCS3, SPG11, SPG21, SPIN1, SPIN4, SPOCK1, SPOP, SPOPL, SPRED1, SPRED3, SPRING1, SPRY1, SPRY4, SPTLC2, SPTSSA, SPTY2D1, SRD5A1, SREBF2, SRGAP1, SRSF1, SRSF11, SRSF2, SRSF8, SS18L1, SSBP2, SSH1, SSR1, SSX2IP, ST3GAL2, ST6GAL2, ST6GALNAC3, STAG2, STAM, STAM2, STARD7, STAT3, STAU2, STEAP2, STK17B, STK24, STK26, STK36, STK38L, STK4, STOM, STON2, STOX2, STRADB, STRN, STT3B, STX12, STX3, STX6, STX7, STXBP6, STYX, SUCO, SUDS3, SUOX, SUPT20H, SUV39H2, SV2A, SYDE2, SYNJ2, SYNRG, SYPL1, SYT1, SYT14, SYT2, SYT6, TAB2, TAB3, TADA2B, TAF1A, TAF2, TAOK1, TAPT1, TARBP1, TASOR2, TBC1D13, TBC1D15, TBC1D20, TBC1D31, TBC1D5, TBCB, TBCEL, TBL1XR1, TC2N, TCERG1, TCF12, TCF4, TCF7L2, TDG, TDRP, TEAD1, TEFM, TENM3, TENT4B, TENT5A, TES, TET1, TFAM, TFAP2C, TFCP2, TFCP2L1, TFDP1, TFPI, TFRC, TGFA, TGFBR1, TGFBR2, THRB, TIA1, TIMP2, TIMP3, TIRAP, TJP1, TLCD4-RWDD3, TLE1, TLE3, TLE4, TLNRD1, TM2D2, TM9SF2, TM9SF3, TMBIM4, TMCC1, TMED10, TMED7-TICAM2, TMED8, TMEM106B, TMEM120B, TMEM131L, TMEM135, TMEM14A, TMEM150A, TMEM164, TMEM167A, TMEM168, TMEM170A, TMEM178A, TMEM179B, TMEM182, TMEM185B, TMEM200A, TMEM216, TMEM237, TMEM245, TMEM254, TMEM260, TMEM263, TMEM267, TMEM33, TMEM35B, TMEM39A, TMEM41A, TMEM41B, TMEM45A, TMEM47, TMEM50B, TMEM64, TMEM65, TMEM68, TMEM69, TMEM80, TMEM87B, TMEM98, TMEM9B, TMF1, TMOD2, TMOD3, TMPO, TMT1A, TMTC2, TMTC3, TMX2, TMX3, TNFRSF21, TNKS, TNKS2, TNPO1, TNPO2, TNRC6A, TNRC6B, TNRC6C, TOMM20, TOP2A, TOP3A, TOPBP1, TOR1A, TP53, TP53INP1, TPD52, TPD52L2, TPST1, TPTEP2-CSNK1E, TRA2A, TRAF3, TRAM1, TRAPPC11, TRAPPC6B, TRDMT1, TRIB1, TRIB2, TRIM13, TRIM2, TRIM33, TRIM35, TRIM44, TRIM59, TRIM71, TRIM8, TRIOBP, TRIP12, TRMT112, TRMT61B, TRPC1, TRPM7, TRPS1, TRRAP, TRUB1, TSC22D2, TSEN15, TSLIG3A, TSN, TSNARE1, TSPAN13, TSPAN5, TSPAN6, TSPAN9, TTC39B, TTC5, TTF2, TTL, TTLL12, TTPAL, TTYH3, TUBB4A, TUBGCP3, TULP4, TUSC2, TWSG1, TXNDC16, U2AF2, U2SURP, UBA6, UBAC2, UBE2C, UBE2D1, UBE2D3, UBE2E2, UBE2G1, UBE2J1, UBE2K, UBE2L3, UBE2N, UBE2Q1, UBE2W, UBE3A, UBE3C, UBE4A, UBE4B, UBIAD1, UBL3, UBN1, UBN2, UBP1, UBQLN2, UBR1, UBR3, UBR4, UBTD2, UBXN2B, UBXN7, UFL1, UGCG, UGGT1, UHMK1, ULK2, ULK3, UMAD1, UNC119, UNC119B, UNC50, UNC5B, UNC5D, UPF1, URB1, URB2, USF3, USO1, USP1, USP12, USP14, USP21, USP22, USP3, USP31, USP32, USP34, USP42, USP44, USP46, USP6NL, USP8, USP9X, UST, UTP15, UTP25, VAMP3, VANGL1, VAPB, VCAN, VCL, VCPIP1, VCPKMT, VEZF1, VGLL3, VHL, VKORC1L1, VLDLR, VMA21, VMP1, VPS13C, VPS18, VPS35, VPS35L, VPS36, VPS37A, VPS4B, VPS8, VSIG10, WAC, WASF1, WASHC4, WASHC5, WBP11, WDFY1, WDFY2, WDFY3, WDHD1, WDR26, WDR35, WDR36, WDR37, WDR45B, WDR47, WDR48, WDR7, WDR82, WEE1, WIPI2, WNK1, WNK3, WWTR1, XIAP, XPO1, XPO4, XPO7, XPOT, XPR1, XRCC5, YAP1, YIPF2, YIPF4, YIPF5, YIPF6, YOD1, YPEL5, YTHDF1, YTHDF2, YTHDF3, YWHAB, YWHAG, YWHAQ, YWHAZ, YY1, ZBED4, ZBED5, ZBTB10, ZBTB18, ZBTB21, ZBTB24, ZBTB25, ZBTB33, ZBTB34, ZBTB37, ZBTB38, ZBTB41, ZBTB42, ZBTB44, ZBTB5, ZBTB6, ZBTB7A, ZBTB8A, ZBTB8B, ZC2HC1A, ZC3H12C, ZC3H4, ZCCHC2, ZCCHC24, ZCCHC3, ZCCHC8, ZDHHC18, ZDHHC2, ZDHHC20, ZDHHC21, ZDHHC8, ZDHHC9, ZFAND4, ZFAND5, ZFHX3, ZFP1, ZFP36L1, ZFP42, ZFP69B, ZFP82, ZFR, ZFX, ZFYVE16, ZFYVE21, ZIC3, ZIC5, ZIK1, ZKSCAN1, ZMAT3, ZMIZ1, ZMPSTE24, ZMYM1, ZMYM2, ZMYND11, ZMYND19, ZMYND8, ZNF106, ZNF121, ZNF124, ZNF141, ZNF142, ZNF148, ZNF154, ZNF200, ZNF207, ZNF217, ZNF236, ZNF24, ZNF26, ZNF264, ZNF273, ZNF28, ZNF280B, ZNF280C, ZNF281, ZNF286A, ZNF292, ZNF320, ZNF346, ZNF347, ZNF354C, ZNF362, ZNF398, ZNF41, ZNF417, ZNF423, ZNF426, ZNF451, ZNF460, ZNF462, ZNF468, ZNF473, ZNF483, ZNF486, ZNF490, ZNF518B, ZNF525, ZNF529, ZNF532, ZNF551, ZNF557, ZNF559-ZNF177, ZNF561, ZNF566, ZNF578, ZNF586, ZNF587, ZNF587B, ZNF611, ZNF614, ZNF618, ZNF620, ZNF623, ZNF626, ZNF627, ZNF644, ZNF649, ZNF652, ZNF655, ZNF664-RFLNA, ZNF669, ZNF670, ZNF678, ZNF689, ZNF697, ZNF70, ZNF706, ZNF708, ZNF714, ZNF724, ZNF738, ZNF749, ZNF765-ZNF761, ZNF770, ZNF772, ZNF776, ZNF780A, ZNF780B, ZNF791, ZNF800, ZNF805, ZNF808, ZNF813, ZNF85, ZNF850, ZNF852, ZNF91, ZNFX1, ZNRF2, ZSCAN5A, ZSWIM6, ZXDB, ZYG11B

Column: 11033_2021_6634_MOESM2_ESM.xlsx-NPC_targets-Gene
Caption: Supplementary file2 (XLSX 177 kb)
Genes (838): ABCD3, ABHD17B, ABHD17C, ABLIM1, ACOX1, ACSL3, ACTN1, ACTN4, ACTR2, ACVR2A, ADAMTS12, ADD1, ADD2, ADGRL2, ADGRL3, ADH5, ADM, AFDN, AFF3, AGFG1, AGO1, AGO2, AGPAT5, AK4, AKIRIN1, AKIRIN2, AKT3, AMD1, AMMECR1, ANGEL2, ANKRD42, ANKRD50, AP1M1, APBA2, APBB2, APLP1, ARCN1, ARHGAP21, ARHGAP5, ARHGEF10, ARHGEF17, ARID1A, ARID3A, ARID5B, ARL5A, ARL5B, ARL6, ARL6IP1, ARL6IP6, ARL8B, ARNT2, ARPC2, ARRDC3, ASAP2, ASB3, ASIC1, ASXL1, ATAD1, ATE1, ATF2, ATF7IP, ATP11A, ATP11B, ATP6AP2, ATP6V0E1, ATP9A, AUTS2, AZIN1, B4GALT5, B4GAT1, BAG4, BARD1, BAZ2B, BBX, BCAT1, BCKDHB, BCL7A, BEND7, BICD1, BLMH, BMERB1, BMPR1A, BMPR2, BNIP3L, BPNT2, BRAF, BRD3, BROX, BSCL2, BTBD7, BTF3L4, C11orf58, C18orf54, C2orf69, C4orf46, C5orf22, C5orf24, C6orf120, C8orf88, CACFD1, CACHD1, CACUL1, CADM1, CALU, CAMK2D, CAMK2N1, CAMK4, CAMSAP2, CAND1, CAPRIN1, CAPZA1, CASD1, CBFB, CBX4, CCDC50, CCN2, CCNB1, CCND2, CCNG2, CCNI, CCNT1, CD164, CD276, CDC50A, CDCA2, CDH2, CDH4, CDK1, CDK14, CDK19, CDK5R1, CDK6, CELF2, CELSR2, CELSR3, CEMIP2, CERK, CFAP97, CGGBP1, CHEK1, CHFR, CHL1, CISD2, CKAP4, CLIC4, CLIP2, CLN8, CLSTN1, CNIH4, CNOT6, CNOT6L, CNOT7, COG5, COPA, COPS8, CORO1C, COX18, CPD, CREB1, CREBBP, CREBL2, CRK, CRKL, CSE1L, CSRNP3, CSTF1, CTDSPL2, CTNNB1, CTNND2, CTSB, CXADR, CXXC4, CYB5A, CYRIB, CYTH3, DCAF16, DCAF7, DCAF8, DCAKD, DCBLD2, DCHS1, DCP2, DCUN1D4, DDX6, DEGS1, DENND4C, DENND5A, DENND5B, DEPDC1, DEPDC1B, DHX33, DICER1, DIP2B, DMXL2, DNAJC5, DNER, DNMT1, DPP6, DPP9, DPY19L4, DPYSL2, DPYSL5, DR1, DRAXIN, DTL, DUSP12, DUSP22, DYM, DYNLT1, EDNRB, EFR3B, EGR1, EIF2AK2, EIF4E, ELAVL1, EN1, ENAH, EP300, EPHA2, EPM2AIP1, ERH, EXOSC6, EXOSC7, EXT2, FAM110B, FAM120A, FAM131B, FAM135A, FAM177A1, FAM20C, FAM217B, FAM227B, FAM8A1, FAR1, FARP1, FASN, FBXO21, FBXO28, FBXW11, FBXW8, FEM1B, FGF2, FHIP2A, FLNA, FNBP4, FNDC3A, FNDC3B, FNIP1, FNIP2, FOXK1, FOXN3, FOXO1, FRMD6, FRS2, FST, FSTL1, FZD3, G2E3, G3BP1, GALNT7, GATM, GBX2, GCN1, GDI1, GIGYF1, GIT2, GJC1, GLB1, GLCCI1, GMFB, GMPS, GNA13, GNAI3, GNAQ, GNB1, GNL3L, GOLPH3, GOLT1B, GPALPP1, GPCPD1, GPM6A, GPM6B, GPN1, GPR107, GPR137C, GPR180, GPRC5B, GRIN2B, GRK3, GSK3B, GSKIP, GTF2A1, GTF2E1, GTF3C3, GTF3C4, GTPBP1, GXYLT1, HACD2, HACD3, HACE1, HADHB, HAGH, HAPSTR1, HDAC9, HEATR6, HELLS, HERPUD2, HHIP, HIC2, HIF1AN, HINT3, HIPK3, HMGA2, HNRNPLL, HOOK3, HS3ST3B1, HSD17B11, HSP90AA1, HSPA13, HUWE1, IDE, IGFBP5, IL10RB, IL6ST, IMMP1L, INCENP, INPPL1, INSYN2B, IPMK, IPO7, IPO8, IREB2, IRF2BP2, IRS2, IRX1, IRX2, ISCA1, ITFG1, ITGAV, ITGB1, ITM2B, JARID2, JPT2, JUND, KATNAL1, KCTD2, KDM2B, KIAA1958, KIF1A, KIF1B, KIF3A, KLC1, KLF12, KLF7, KLHL28, KLHL42, KLHL9, KPNA1, KPNA4, KPNA5, KRAS, LAMP2, LANCL1, LAPTM4A, LAPTM4B, LATS2, LBR, LCLAT1, LCORL, LDB2, LDLR, LEPR, LIFR, LIN52, LIN7A, LMAN1, LMBRD2, LRCH2, LRP12, LRP2, LRRC57, LRRC58, LRRN1, LSM11, LTBP4, LTN1, LYPLA1, MAN1A2, MANEA, MAP1B, MAP2, MAP2K4, MAP3K2, MAP4, MAPK10, MAPK8IP3, MARCHF6, MATCAP2, MBNL2, MCM10, MCUB, MDH1, MDM2, MED23, MED25, MED27, MED28, MED31, METAP1, MGAT4A, MGAT5, MGST3, MID1, MIDN, MIER2, MKLN1, MMD, MMGT1, MN1, MNT, MOB1A, MOB1B, MOB3B, MPPED2, MPRIP, MRPL42, MRTFB, MSL2, MSMO1, MTMR2, MTMR6, MTPN, MTURN, MTX3, MVB12B, MYBL1, MYCL, MYH10, MYO10, MYO9B, N4BP2, NAB1, NAV1, NCALD, NCAM1, NCAN, NCK2, NCKAP1, NCOR2, NDFIP2, NDN, NDUFAF3, NECAP1, NELL2, NETO2, NFAT5, NFIB, NFIC, NFKBIA, NGDN, NHLRC2, NHLRC3, NKAIN1, NKAIN3, NLGN1, NNT, NOP9, NOTCH1, NOTCH3, NOVA1, NPEPPS, NR1D2, NT5C2, NUCKS1, NUDT11, NUDT15, NUDT21, NUDT4, NUFIP2, NUP43, NXT2, OIP5, OPN3, ORC6, OSTC, OXA1L, OXR1, PABPC1, PAK2, PANK3, PANX1, PAPSS1, PATZ1, PAWR, PBX3, PCDH19, PCDHAC2, PCDHB2, PCDHGC5, PCID2, PCNX1, PDE4B, PDE7A, PDGFC, PDXP, PDZRN3, PEX19, PFKM, PGAP1, PGM2L1, PHB2, PHF6, PHF7, PHIP, PHLDA1, PHOSPHO2-KLHL23, PIAS1, PICALM, PIP4K2A, PIP4P1, PIP4P2, PJA2, PKD1, PLEKHA2, PLXNB2, POFUT4, POGK, POLDIP3, POU2F1, PPM1B, PPM1L, PPP1CB, PPP1R12A, PPP1R8, PPP2CB, PPP6C, PPT1, PREPL, PREX1, PREX2, PRKACB, PRKAR1A, PRMT9, PROM1, PRPF6, PRR11, PRSS23, PRTG, PSAP, PSAT1, PSEN1, PSMB2, PTAR1, PTBP1, PTCHD4, PTGR3, PTP4A1, PTP4A2, PTPRA, PTPRD, PTPRS, PUDP, PUM1, PUM2, PXDN, PYGO1, QKI, RAB11A, RAB12, RAB14, RAB18, RAB21, RAB2B, RAB31, RAB5C, RAB6A, RAB7A, RAB8B, RABGAP1L, RABL6, RAC1, RAD1, RAD54L2, RALGAPA1, RAP2A, RAP2C, RAPGEF1, RBM18, RBPJ, RC3H1, RCHY1, RCN2, RCOR3, RDX, REEP3, REPS1, RGMA, RHOBTB3, RIC1, RNF11, RNF141, RNF152, RNF2, RNF38, RNF41, RO60, RPIA, RPN1, RPN2, RPRD1A, RRAGA, RRAGD, RRM2, RRM2B, RSBN1L, RYBP, SACK1D, SACS, SALL1, SAMTOR, SASH1, SBF2, SC5D, SCAMP1, SDCBP, SEC23A, SEC24A, SEMA6A, SENP3, SEPTIN11, SESN3, SESTD1, SFRP1, SFRP2, SHC1, SHROOM2, SINHCAF, SLC12A2, SLC16A1, SLC16A9, SLC18B1, SLC25A36, SLC2A1, SLC2A3, SLC30A6, SLC36A4, SLC37A4, SLC38A1, SLC38A2, SLC39A10, SLC39A6, SLC4A7, SLF2, SMAD2, SMAD3, SMAD5, SMARCA4, SMARCAD1, SMARCC1, SMIM13, SMURF1, SNAPC3, SNX19, SOAT1, SOBP, SORT1, SOX11, SOX21, SOX4, SPAG9, SPATS2L, SPCS1, SPCS3, SPIN4, SPIRE1, SPOCK1, SPRED1, SPRING1, SREBF2, SRGAP3, SS18L1, SSR1, STAT3, STK4, STOX2, STRADB, STT3B, STYX, SUGP2, SULF2, SUPT16H, TACC1, TAGLN3, TAPT1, TBC1D13, TBC1D24, TBC1D5, TCF12, TCF4, TENT5A, TFAM, TFDP1, TFRC, TGFBR1, TIA1, TLE4, TM9SF3, TMCC1, TMED10, TMED7-TICAM2, TMED8, TMEM131L, TMEM14B, TMEM167A, TMEM170A, TMEM170B, TMEM179B, TMEM231, TMEM263, TMEM33, TMEM64, TMX2, TNKS2, TNPO1, TNPO2, TNRC6A, TNRC6B, TOMM20, TOP2A, TOX2, TP53BP1, TP53INP1, TPX2, TRAPPC11, TRDMT1, TRIM13, TRIM2, TRIM44, TSPAN6, TSPYL1, TTC5, TTYH3, TULP4, TUSC2, TWSG1, UBE2E3, UBE2G1, UBE2Q1, UBE2W, UBE3A, UBE4B, UBL3, UBN1, UBN2, UBR4, UHMK1, UPF1, USP11, USP32, USP34, USP42, VAPB, VCAN, VCL, VCPKMT, VEZF1, VGLL3, VHL, VLDLR, VMA21, VPS13C, VPS35, VXN, WDR37, WDR47, WDR82, WEE1, WLS, WNK3, WWTR1, XIAP, XPO7, XRCC5, YAP1, YIPF4, YIPF6, YOD1, YTHDF3, YWHAB, YWHAG, YWHAQ, YY1, ZBED4, ZBTB10, ZBTB18, ZBTB24, ZBTB33, ZBTB37, ZBTB41, ZBTB42, ZBTB44, ZBTB8A, ZDHHC2, ZDHHC9, ZEB1, ZFHX4, ZFP82, ZFX, ZMAT3, ZMYM2, ZMYND8, ZNF217, ZNF273, ZNF281, ZNF292, ZNF423, ZNF451, ZNF460, ZNF483, ZNF519, ZNF529, ZNF532, ZNF543, ZNF611, ZNF618, ZNF626, ZNF627, ZNF652, ZNF669, ZNF670, ZNF678, ZNF706, ZNF738, ZNF770, ZNF780A, ZNF865, ZSWIM6, ZSWIM8

Column: 11033_2021_6634_MOESM2_ESM.xlsx-NEU_targets-Gene
Caption: Supplementary file2 (XLSX 177 kb)
Genes (327): ABCA1, ABHD17C, ACTN4, ACTR2, ADGRL2, ADGRL3, ADH5, AGFG1, AGPAT5, ALDH5A1, AMD1, AP5M1, APLP1, ARHGAP21, ARRDC3, ATF7IP, ATP6AP2, ATP9A, ATXN7L3, AUTS2, BCAT1, BCL7A, BICD1, BMPR1A, BMPR2, BNIP3L, BPNT2, BRD3, BTBD7, BUB3, C4orf46, C5orf22, C5orf24, CACNA2D1, CACUL1, CADM1, CALM1, CAMSAP2, CASD1, CBFB, CCN2, CCNI, CDK6, CDS1, CELF2, CFAP97, CGGBP1, CKAP4, CNOT6, CNOT6L, CRK, CSRNP3, CTDSPL2, CTNNB1, CXADR, CXXC4, DCAF7, DCAKD, DCBLD2, DCP2, DDAH1, DDX6, DEGS1, DIP2B, DNER, DPP6, DPYSL2, DPYSL5, DYNLT1, EDIL3, EDNRB, EGR1, EIF4EBP2, EPDR1, EPM2AIP1, EXOSC6, FAM110B, FAM117B, FAM135A, FAM217B, FAM8A1, FARP1, FBXO21, FBXO28, FBXW11, FEM1B, FGF13, FNDC3B, FSD1L, FSTL1, FZD3, GABRB3, GATM, GJC1, GLB1, GMFB, GMPS, GNA13, GNAI3, GNAQ, GNG12, GNG2, GPM6A, GSK3B, GSKIP, GTF3C4, HAGH, HMGA2, HSPA13, ID4, IREB2, IRS2, ITM2B, ITPKB, KIAA1958, KIF3C, KIF5C, KLF12, KLF7, KLHDC10, KLHL24, KLHL42, KRAS, LAMP2, LAPTM4A, LAPTM4B, LIN7A, LMO3, LNPK, LRCH2, LSAMP, LSM11, LYPLA1, MAL2, MAP2, MAP2K4, MAPK10, MAPK1IP1L, MAPK6, MARCHF6, MATCAP2, MEX3C, MFAP3, MGST3, MID1, MIDN, MMD, MMGT1, MRPL42, MRTFB, MSL2, MSMO1, MTMR9, MTPN, NAB1, NAV1, NCKAP1, NDFIP2, NDN, NDUFAF3, NECAP1, NETO2, NFIA, NFIB, NFIC, NKAIN3, NPEPPS, NR1D2, NTRK2, NUCKS1, NUDT21, NUFIP2, OPCML, OTUD4, PABPC1, PAFAH1B2, PAG1, PAK2, PAK3, PBX3, PDE4D, PGAP1, PGM2L1, PHB2, PHF6, PHYHIPL, PIGM, PLPPR4, PLXDC2, POMK, POU2F1, PPP1CB, PPP1R12A, PPP3CB, PPP6C, PRKACB, PRKAR2A, PRUNE2, PTBP1, PTP4A1, PTPRA, PTPRO, PUM1, PUM2, PYGO1, QKI, RAB12, RAB14, RAB18, RAB3B, RAB3C, RAB8B, RABGAP1L, RAD54L2, RAP1B, RBM18, RBPJ, RC3H1, RCHY1, REEP1, REEP3, RETREG1, RGMA, RGS4, RHOBTB3, RNF11, RNF141, RNF38, RNF41, RPN1, RRAGD, RUNDC3B, RYBP, SCN3B, SDCBP, SECISBP2L, SEL1L, SEL1L3, SEMA6A, SEPTIN11, SESN3, SFRP2, SFT2D2, SINHCAF, SLC16A9, SLC1A2, SLC1A4, SLC25A36, SLC35B4, SLC35E2B, SLC38A1, SLC39A10, SLC39A6, SLF2, SMAD5, SMIM14, SOX11, SOX21, SOX4, SPCS1, SPCS3, SPIN1, SPIN4, SPRED1, SPRING1, SRD5A1, SS18L1, SSR1, SULF2, SYT14, TADA2B, TBC1D13, TBC1D19, TCF12, TCF4, TCF7L2, TGFBR1, TIMP2, TM9SF3, TMCC1, TMED10, TMED7-TICAM2, TMEM170B, TMEM196, TMEM263, TMOD2, TMX2, TNKS, TNKS2, TNRC6A, TOMM20, TP53INP1, TRIM2, TSPAN11, TSPAN5, TTC5, TUB, TULP4, UBE2W, UBN2, UBXN2B, VAMP3, VAPB, VHL, VMA21, WLS, WWTR1, XIAP, YWHAB, YWHAG, YWHAQ, ZBTB18, ZBTB20, ZBTB6, ZDHHC2, ZFHX4, ZIC1, ZMAT3, ZNF281, ZNF451, ZNF460, ZNF483, ZNF529, ZNF626, ZNF627, ZNF669, ZNF678

Column: 11033_2021_6634_MOESM5_ESM.xlsx-hESC_specific_TIA1_targets-Gene
Caption: Supplementary file5 (XLSX 10 kb)
Genes (43): ALDH1A3, ANKLE1, ARSJ, CD9, CDC50B, CDCP1, CRYBG1, CXCL5, DACT2, ERBB3, ERVMER34-1, FEZF1, FLT1, GPR160, GPR87, GRPR, HEATR1, HELB, HOOK1, HSD17B6, ITM2A, JPH1, KIAA0040, LARGE2, LEFTY1, LRAT, MAP3K21, MCOLN3, MIXL1, NFATC2, PADI2, RASGEF1A, RNLS, SHISA6, SLC38A4, STOM, STX3, TC2N, TFAP2C, TFCP2L1, TGFA, ZFP42, ZNF578
